Paper: PMC8141238
Gene lists read by software from the paper's tables and supplementary files (Rummagene). Names were converted to human gene symbols, whatever the organism studied; row order is not kept.

Column: 13578_2021_604_MOESM8_ESM.docx-0-Supplementary_Table_3_Basic_characteristics_of_tags_in_each_sample_libraries_and_data_of_sequencing_reads_mapping_to_the_reference_genom_17
Caption: to as LC were subjected to RNA-seq analysis. According to the RNA-seq data, 51.56, 53.7**8**  Additional file 8: Table S3. Basic characteristics of tags in each sample libraries and data of sequencing reads mapping to the reference genome
Genes (10): ASPN, TECR, SDCBP, NOBOX, SF1, FRZB, MMP11, MATN3, DR1, SRSF1
